Source: Rummagene, which extracts columns of genes from supplementary tables. Genes are given as human symbols even where the study used another organism, and not in the table's order.

Genes (367): AAMDC, ABCD1, ABI2, ABTB2, ACOT9, ACTA2, ADA2, ADAMTSL4, ADAP2, ADAR, ADPRS, AIM2, AKR1B1, ANKFY1, ANKRD22, APOBEC3F, APOL1, APOL2, APOL6, ARHGAP23, ARL5B, ARRB1, ARSB, ASB1, ASCL2, ASGR1, ASGR2, ATF3, ATF5, ATL3, AZI2, BATF2, BATF3, BAZ1A, BLVRA, BRSK1, BST2, C1GALT1, C1QB, C1QC, C2, C21orf91, C3AR1, C4orf33, C5, CAPNS2, CARD16, CASP1, CCL2, CCL8, CCNA1, CCR1, CD276, CEACAM1, CEP63, CEP85L, CFAP410, CFB, CGAS, CHMP5, CIMAP1B, CLDN23, CMPK2, CMTR1, CNIH4, COPS3, CSRNP1, CST3, CTRL, CXCL10, CYB561, CYSLTR1, DAPP1, DDX3X, DDX60, DDX60L, DECR1, DEFB1, DENND1A, DESI1, DGKD, DHRS9, DHX58, DNAAF1, DNAJA1, DRAP1, DTWD2, DTX3L, DYNLT1, ECHDC2, ECSCR, EIF2AK2, ELF4, EMILIN2, EPB41L3, EPSTI1, ERP27, ETV2, ETV6, ETV7, EXT1, FAM111A, FANCL, FAP, FBXO6, FCGBP, FCGR2B, FFAR3, FMNL2, FUCA2, GADD45B, GALM, GBP1, GBP3, GBP4, GBP5, GCH1, GCNT2, GLRX, GLS, GNB4, GNG5, GORASP1, GPR84, GRAMD1B, GRIK1, GRINA, H2AC19, H2AC20, H2BC5, HELZ2, HERC5, HERC6, HES4, HESX1, HINT3, HNRNPA3, HNRNPLL, IDO1, IFI35, IFI44, IFI44L, IFI6, IFIH1, IFIT1, IFIT2, IFIT3, IFIT5, IFITM1, IFITM3, IFT56, IL15, IL15RA, IL1RN, IL27, IRF7, IRF9, ISG15, ISG20, JAK2, KCNE2, KIAA0319L, KIAA1958, KYNU, LAMP3, LAP3, LGALS8, LGALS9, LGALS9B, LILRA5, LILRA6, LILRB1, LMO2, LNPEP, LY6E, MAD2L1BP, MAFB, MARCO, MASTL, MATCAP1, MDK, MEF2A, MEF2D, MIA3, MICA, MLKL, MOV10, MR1, MRPL44, MS4A14, MS4A4A, MSL3, MT1A, MT1G, MT2A, MTHFD2, MTMR11, MUC1, MUTYH, MX1, MX2, MYD88, MYO10, MYOF, N4BP1, NAGK, NCF1, NCOA7, NDN, NDUFC2, NEXN, NFKBIE, NMI, NPC2, NR2C2, NT5C3A, NTNG2, NUB1, OAS1, OAS2, OAS3, OASL, OR52K2, OTOF, P2RX7, P2RY14, PANK2, PARP10, PARP11, PARP12, PARP14, PARP9, PATL1, PCGF5, PGAP1, PHF11, PHF13, PI4K2B, PIK3AP1, PIWIL4, PKD2L1, PLSCR1, PML, PNPT1, PPM1K, PRDM1, PRKAR2A, PRKD2, PSMA4, PSMB9, PSME1, RAB1A, RAB8A, RBCK1, RBM43, RBMS2, RELB, RGL1, RGMB, RHBDF2, RICTOR, RIGI, RIN2, RNF135, RNF213, RNF216, RSAD2, RSPH9, RTL5, RTP4, RUBCN, RUFY4, RUMY4, SAMD4A, SAMD9, SAMD9L, SASH1, SAT1, SCAP, SCARB2, SCIMP, SEC24D, SECTM1, SERPING1, SERTAD2, SFT2D2, SHFL, SIGLEC1, SIGLEC16, SLC25A28, SLC26A11, SLC27A3, SLC6A12, SLC7A7, SLFN12, SMCO4, SOCS1, SP100, SP110, SP140, SPATS2L, SRGAP2, SRGAP2B, ST3GAL5, STAT1, STAT2, STAT5A, STX17, TAP1, TAP2, TAPBP, TBKBP1, TCF20, TCN2, TDRD7, TENT5A, TIMM10, TLR7, TMEM140, TMEM164, TMEM186, TMEM268, TMEM41B, TMEM51, TMEM60, TMEM62, TNF, TNFAIP6, TNFSF10, TNFSF13B, TNK2, TOP1, TOR1B, TRAFD1, TRANK1, TRIM14, TRIM21, TRIM22, TRIM38, TRIM5, TRIM56, TRIM6, TRIM69, TRMO, TTC21A, TXNDC12, TYMP, UBE2L6, UBQLNL, UNC93B1, USP18, USP25, VAMP5, VIPR1, VPS9D1, WARS1, WDFY1, XAF1, XRN1, YIPF4, ZBP1, ZC3HAV1, ZCCHC2, ZFYVE26, ZNF366, ZNF684, ZNFX1
Column: 41598_2021_1840_MOESM7_ESM.xlsx-Purple_Module-Unnamed_1
Caption: = 1.3 × 10–226 for the blue module and 0.76 (P = 2.7 × 10–9**4**)  Supplementary Table 4

Genes (17): ALPK1, BEST1, CMPK2, CPQ, CXCL10, FCGR2A, FPR2, IFIH1, KCNJ15, MX2, MXD1, OASL, PLBD1, RIGI, SIGLEC1, UBR2, USP18
Column: 41598_2021_Article_1840.nxml--Module
Caption: most highly connected genes in a network, play important roles in biological networks20 and disease2**1**  Top 10 differentially connected genes for blue and purple modulesBlueKCNJ15FCGR2ABEST1UBR2ALPK1PGCPFPR2PLBD1MXD1PurpleMX2CMPK2SIGLEC1USP18IFIH1DDX58OASLCXCL10USP41

Genes (76): ADAD1, AFF3, ASCC2, ATXN2, BACH2, BLTP1, C1QTNF6, CAPSL, CCR1, CCR2, CCR3, CCR5, CCRL2, CD226, CD69, CDC37, CENPW, CLEC16A, CLEC2D, CTLA4, CTRB1, CTRB2, CTSH, DDC, ERBB3, FAP, FIGNL1, FKRP, FUT2, GCA, GCG, GLIS3, GRB7, GSDMA, GSDMB, HORMAD2, ICOSLG, IFIH1, IKZF1, IKZF3, IKZF4, IL10, IL2, IL21, IL2RA, IL7R, KCNH7, KLRB1, KRT222, KRT24, LTF, MAMSTR, MTMR3, ORMDL3, PHTF1, PRKD2, PRM2, PTPN2, PTPN22, RASGRP1, RASIP1, RBM17, RMI2, RNLS, RTP3, SH2B3, SIRPG, SLC1A5, SMARCE1, SPEF2, SSTR3, STRN4, TYK2, UBASH3A, ZGLP1, ZPBP2
Column: 41598_2021_1840_MOESM5_ESM.xlsx-SupplementTable2-Supplementary_Table_2_Genes_implicated_by_type_1_diabetes_genome-wide_association_studies
Caption: identified genes implicated by GWAS and mapped them onto the reference network (Supplementary Table **2**)  Supplementary Table 2

Genes (1323): AARSD1, ABAT, ABHD16A, ABHD17A, ABHD2, ABHD5, ABLIM1, ABTB1, ACAA1, ACOT9, ACOX1, ACP3, ACSL1, ACSL3, ACSL4, ACTN1, ADAM8, ADAMTSL4, ADARB1, ADCY4, ADGRE2, ADGRE3, ADGRG3, ADGRL1, ADM, ADPGK, ADPRM, AEN, AFF1, AGO4, AGTPBP1, AGTRAP, AHCTF1, AIF1, AIG1, AK5, AKAP7, AKIRIN2, ALCAM, ALDH2, ALDH3B1, ALOX5, ALOX5AP, ALPK1, ALPL, ANKRD13A, ANKRD23, ANPEP, ANTXR2, ANXA3, AOAH, AOC2, AP3M2, APAF1, APBB1IP, APH1B, APLP2, APMAP, APOBEC3F, APOBR, AQP9, ARAP1, ARAP3, ARFIP1, ARG1, ARHGAP25, ARHGAP26, ARHGAP27, ARHGAP9, ARHGEF18, ARHGEF40, ARID1B, ARL11, ARL4C, ARMC1, ARMCX5, ARPC2, ARPC3, ARRB2, ARRDC3, ARRDC4, ARSB, ARSD, ARSG, ASAP1, ASIC1, ASPRV1, ATF6, ATG14, ATG16L2, ATG3, ATG7, ATOSB, ATP5PD, ATP6V0B, ATP6V0D1, ATP6V0E1, ATP6V0E2, ATP6V1B2, ATXN1, AUTS2, AVIL, AVL9, AXIN2, B3GNT5, B4GALT3, B4GALT5, BACH1, BASP1, BAZ1A, BCL10, BCL3, BCL6, BCL9, BCL9L, BEND5, BEST1, BID, BLMH, BLOC1S4, BLTP3B, BMP2K, BMX, BRD9, BRI3, BRIX1, BROX, BST1, BTBD6, BTLA, BTNL8, C10orf105, C1GALT1C1, C1RL, C22orf15, C3orf62, C5AR1, C5AR2, C6orf89, C8orf33, C9orf152, C9orf72, CA4, CACNA1E, CALCOCO2, CANT1, CAPN5, CARD11, CARD8, CASP4, CASP5, CASP7, CASP8, CASP9, CAV2, CBLB, CBS, CCDC146, CCDC17, CCDC34, CCDC77, CCDC85C, CCND2, CCNJL, CCNL1, CCPG1, CCR2, CCRL2, CCT3, CD14, CD163, CD244, CD248, CD27, CD274, CD28, CD300A, CD300LF, CD36, CD53, CD55, CD58, CD59, CD6, CD79A, CD86, CDA, CDC16, CDC42EP2, CDK10, CDK19, CDKN2D, CDS2, CEACAM3, CEACAM4, CEBPB, CEBPD, CEBPZ, CENPV, CEP162, CEP19, CEP41, CERS6, CFAP58, CGGBP1, CHCHD10, CHI3L2, CHMP2A, CHMP5, CHMP7, CHRNA10, CHST15, CHST7, CIAO1, CIRSR, CISD1, CKAP4, CLDN9, CLEC12A, CLEC1A, CLEC2D, CLEC4A, CLEC4D, CLEC4E, CLEC7A, CLIC1, CLIP3, CLYBL, CMSS1, CMTM1, CMTM2, COMMD1, COP1, COQ2, COX10, CPD, CPEB2, CPNE1, CPQ, CPSF1, CPSF2, CR1, CREB5, CREBBP, CREG1, CRELD1, CRISPLD2, CRK, CSAD, CSF2RA, CSF2RB, CSF3R, CSNK1D, CSTA, CTBS, CTNNA1, CTRC, CTSS, CWC27, CXCL1, CXCL16, CXCR1, CXCR2, CXorf38, CYB5R4, CYBC1, CYBRD1, CYP4F3, CYRIA, CYSTM1, CYTH4, DAPK1, DAPK2, DBP, DBT, DCAKD, DCHS1, DDAH2, DDIAS, DDIT3, DECR2, DEDD2, DEF8, DENND10, DENND2D, DENND3, DENND5A, DEXI, DGLUCY, DHFR2, DHRS12, DHRS13, DHRS7, DHRS9, DHTKD1, DHX34, DIP2B, DMAC1, DNAAF11, DNAJB12, DNAJC5, DNASE1L1, DNTTIP1, DOCK5, DPH3, DPH5, DRAM1, DSC2, DSE, DUSP1, DUSP6, DYNC2I2, DYRK2, DYSF, ECHDC3, EDAR, EDEM2, EEF1AKMT1, EEF1B2, EEIG1, EFHD2, EGLN1, EGR1, EHBP1L1, EIF2B3, EIF3B, EIF3C, EIF3E, EIF4E3, ELL, ELMO2, ELMOD2, ELOVL5, ELP5, ENO3, ENTPD1, EPB41L5, EPG5, EPHB1, EPHB4, EPHX2, EPOP, ERICH1, ERMAP, ETS2, EVA1B, EVI2A, EXOC6, EXOSC2, EZR, F2RL1, F5, FAAP20, FAAP24, FAM107B, FAM111A, FAM120AOS, FAM161A, FAM171A1, FAM174A, FAM193B, FAM209B, FAM50B, FAM53C, FAM8A1, FAM91A1, FAR2, FAS, FBLN2, FBXL13, FBXL2, FBXL5, FBXO30, FCER1G, FCGR1A, FCGR2A, FCGR2B, FCGR3B, FCGRT, FFAR2, FFAR3, FGD4, FGF13, FGL2, FGR, FHDC1, FHIP2A, FKBP15, FKBP1A, FLOT1, FLOT2, FLVCR2, FMNL3, FNDC3B, FNIP1, FOS, FOSL2, FOXP1, FPR1, FPR2, FRAT1, FRAT2, FTH1, FTL, FUT7, FYB1, FYN, GAB2, GABARAPL1, GADD45A, GALC, GALT, GAR1, GAS7, GASK1B, GBA1, GBGT1, GBP2, GBP6, GCA, GCH1, GCM1, GCN1, GCOM1, GDE1, GDF11, GGA2, GHRL, GIMAP5, GIMAP7, GIPC1, GJC2, GK, GLA, GLB1, GLIPR1, GLIPR2, GLOD4, GLT1D1, GLUL, GMPR2, GNAT2, GNG10, GNG3, GOLGA7B, GPA33, GPD2, GPR141, GPR27, GRAMD1A, GRB2, GRIPAP1, GRK5, GRN, GSK3B, GSN, GTSF1L, GYG1, H2AC18, H2AC19, H2AC6, H2BC12, H2BC21, H3-3A, H3-3B, H3-5, H4C8, HADHB, HAL, HAPSTR1, HAUS4, HBP1, HCAR2, HCAR3, HCK, HCLS1, HECW2, HIP1, HIPK3, HIVEP1, HK2, HK3, HKDC1, HLA-B, HLA-C, HLA-E, HLA-F, HLX, HMGA1, HNMT, HOMER3, HOOK3, HORMAD1, HP, HPS1, HPSE, HSDL2, HTATIP2, HYAL3, HYCC2, IBA57, ICAM2, ICAM3, IDNK, IDS, IFITM2, IFNAR1, IFNAR2, IFNGR1, IFNGR2, IFRD1, IGF1R, IGF2R, IL10RB, IL13RA1, IL18R1, IL18RAP, IL1B, IL1R1, IL1R2, IL1RAP, IL23A, IL27RA, IL32, IL36G, IL4R, IL6R, IMP3, IMPA2, INKA2, INTS1, INTS14, INTU, IP6K1, IQGAP1, IQSEC1, IRAG2, IRAK3, IRF1, IRF2, ISYNA1, ITFG2, ITGAM, ITGAX, ITM2A, ITPK1, ITPRIP, JADE2, JAG2, JAML, JKAMP, JMJD1C, JPT1, JUNB, KANK3, KATNIP, KCNE3, KCNE5, KCNJ15, KCNJ2, KCTD2, KCTD21, KDM6B, KIAA0232, KIAA0319, KIAA1671, KIF1B, KIFAP3, KLF6, KLHDC4, KLHL21, KLHL3, KLHL34, KPNB1, KRT23, L3MBTL2, LACTB, LAMP2, LAMTOR5, LAT, LAT2, LCP1, LCP2, LGALS8, LHFPL2, LILRA1, LILRA2, LILRA5, LILRA6, LILRB2, LILRB3, LIMK2, LIMS2, LIN7A, LIPN, LITAF, LMNB1, LMTK2, LOC728743, LONRF3, LOXL3, LPAR1, LPAR2, LPAR6, LPCAT2, LPCAT3, LRG1, LRP10, LRRC25, LRRFIP2, LRRK1, LRRK2, LRRN3, LSM14A, LSMEM1, LST1, LTA4H, LTAP1, LTBR, LY9, LY96, LYN, LYRM1, LYSMD4, MAB21L3, MACROH2A2, MAGEE1, MAGEH1, MAK, MAL, MAN1A1, MAN2A2, MANSC1, MAP2K4, MAP3K20, MAP3K3, MAP3K8, MAPK1, MAPK14, MARCKS, MARCKSL1, MAX, MAZ, MBD6, MBOAT1, MBOAT2, MBOAT7, MCEMP1, MCF2L, MCL1, MCTP1, MCTP2, MCU, MED10, MEF2A, MEFV, MEGF9, MERTK, METTL9, MFNG, MFSD6, MGAM, MGMT, MICOS10, MICOS13, MICU1, MIER1, MLKL, MME, MMP25, MMP9, MMS19, MNDA, MOB1A, MOSPD2, MPEG1, MPPE1, MPZL1, MPZL2, MPZL3, MRPL13, MRPS21, MS4A6A, MS4A7, MSH6, MSL1, MSL3, MSRB1, MTA1, MTARC1, MTCL2, MTHFS, MTMR10, MTMR3, MTR, MTRFR, MTX1, MVP, MXD1, MXD3, MYH10, MYL5, MYLIP, MYO1F, MYO5A, N4BP2L2, NAB1, NABP1, NACC2, NADK, NAIP, NAMPT, NASP, NBEAL2, NBN, NBR1, NCF1, NCF2, NCF4, NCOA1, NCOA4, NCSTN, NDEL1, NDUFC1, NDUFS4, NECTIN2, NEDD9, NELFB, NEMP2, NET1, NF1, NFAM1, NFE2, NFIL3, NHS, NHSL2, NIBAN1, NINJ1, NIP7, NLE1, NLGN3, NLRC4, NLRP12, NLRP3, NME8, NMT2, NOD2, NOL6, NOP10, NOP14, NOP56, NOSIP, NOTCH1, NPL, NQO2, NRBF2, NRDC, NSUN7, NT5DC4, NTN3, NUAK2, NUCKS1, NUDT16, NUMB, NUP155, NUP214, NUP43, NUP50, OAZ2, OGFRL1, OPLAH, OPRL1, ORMDL3, OSBPL1A, OSBPL2, OSCAR, OSER1, OSM, OSTM1, OXNAD1, P2RY13, P2RY14, P4HTM, PACSIN2, PADI2, PADI4, PAK1, PAN2, PANK2, PANX2, PAQR6, PAQR8, PARP1, PARP2, PASK, PAXX, PCNX1, PCTP, PDCL3, PDE7A, PDE7B, PDE9A, PDK3, PDLIM7, PDZD8, PEAK3, PECAM1, PELI1, PELO, PFKFB2, PFKFB3, PFKFB4, PGAP2, PGD, PGLYRP1, PGRMC2, PGS1, PHC2, PHF21A, PHTF1, PI3, PIAS1, PICALM, PILRA, PIM3, PIP4K2C, PIP4P2, PISD, PLAG1, PLAGL1, PLAUR, PLB1, PLBD1, PLCG2, PLEKHO2, PLIN3, PLIN4, PLPP2, PLPPR2, PLXDC2, PMEPA1, POC1B, POLB, POLR1C, POLR3B, PPAT, PPCDC, PPIA, PPP1R15A, PPP1R18, PPP1R3B, PPP1R3D, PPP1R3F, PPP2R3A, PPP3CA, PPP4R1, PRAG1, PRAMEF11, PRCP, PRDM1, PRELID1, PREX1, PRKCA, PRKCD, PRMT2IP, PROK2, PRR13, PRRG4, PSAP, PSG6, PSG9, PSMB3, PSMC5, PSTPIP2, PTAFR, PTBP1, PTGS2, PTK2B, PTPRE, PTPRJ, PTTG1IP, PUS3, PVRIG, PXN, PYCARD, PYGL, QKI, QPCT, QSOX1, QTGAL, RAB11FIP1, RAB20, RAB24, RAB2A, RAB31, RAB32, RAB3GAP1, RAB40B, RAB5C, RAB5IF, RAB7A, RABGAP1, RAF1, RAI1, RALA, RALB, RANBP1, RASGRP4, RASSF2, RBBP9, RBM15, RBM18, RBM23, RBM24, RBM47, RBMS1, RBP7, RBPJ, RCAN3, RCBTB2, REM2, REPS2, RER1, RERE, RFTN1, RFX2, RGL2, RGL4, RGS18, RGS2, RHBDF2, RHOG, RHOH, RHOT1, RILPL1, RILPL2, RIPK1, RIPK2, RIPOR2, RIT1, RMI1, RNASEH1, RNASEL, RNF13, RNF130, RNF135, RNF144B, RNF149, RNF19B, RNF24, RNGTT, RNPC3, ROPN1L, ROR1, RPF2, RPGR, RPGRIP1, RPL11, RPL13, RPL17, RPL18, RPL21, RPL22, RPL23A, RPL28, RPL35, RPLP2, RPS24, RPS27, RPS27A, RPS29, RRAGD, RRP12, RSAD1, RSPH3, RTF2, RTN3, RUNX3, S100A11, S100A12, S100A4, S100A8, S100A9, S1PR3, SAMD10, SAMSN1, SBF2, SBNO2, SCARF1, SCD, SCLT1, SCNN1D, SDCBP, SDF2, SDHAF1, SEC14L1, SEL1L, SELL, SEMA4A, SEMA4B, SEMA4D, SENP5, SERBP1, SERPINA1, SERPINB1, SERPINF1, SESTD1, SETDB2, SGK1, SH2B3, SH3GLB1, SH3PXD2A, SHKBP1, SHOC1, SIDT1, SIGLEC14, SIGLEC5, SIGLEC7, SIGLEC9, SIGMAR1, SIPA1L2, SIRPA, SIRPB1, SIRPB2, SIRPD, SIT1, SKAP1, SKAP2, SLA, SLC11A1, SLC12A6, SLC12A9, SLC15A3, SLC15A4, SLC16A10, SLC16A3, SLC16A5, SLC19A1, SLC22A15, SLC22A16, SLC22A4, SLC24A4, SLC25A23, SLC25A26, SLC25A44, SLC26A8, SLC2A1, SLC2A14, SLC2A3, SLC30A1, SLC31A1, SLC31A2, SLC36A1, SLC37A3, SLC39A4, SLC40A1, SLC41A1, SLC43A2, SLC45A4, SLC46A2, SLC49A4, SLC51A, SLC6A6, SLC71A2, SLC8A1, SLC9A8, SLCO3A1, SLCO4C1, SLPI, SMAP2, SMARCD3, SMCHD1, SMN1, SMPD1, SMPDL3A, SMS, SNAP47, SNRNP40, SNRPA, SNX11, SNX20, SNX27, SNX29, SOAT1, SOCS3, SOD2, SOFU1, SORBS3, SORL1, SORT1, SOS2, SPAG9, SPG11, SPI1, SPIB, SPOCK2, SPPL2A, SPTLC2, SPTSSA, SRGN, SRP72, SRPK1, SRXN1, SSBP2, SSH2, ST3GAL4, ST3GAL6, ST6GALNAC2, ST6GALNAC3, ST8SIA4, STAM2, STAT3, STEAP4, STING1, STK3, STK40, STMN3, STX11, STX2, STX3, STXBP5, SULF2, SULT1B1, SUMF2, SUPT20H, SUSD6, SV2A, SVIL, SYN2, SYTL3, TAF12, TAGLN2, TALDO1, TANK, TBC1D14, TBC1D2, TBC1D24, TBC1D4, TBC1D8, TBK1, TBXAS1, TCEA3, TCIRG1, TCP11L2, TDRD9, TECPR2, TENM1, TESK2, TFB1M, TFE3, TGFA, THBD, THOC5, TIAM2, TICAM2, TIFA, TIMM8A, TIMP2, TJP2, TKT, TLE3, TLE4, TLR1, TLR10, TLR2, TLR4, TLR5, TLR6, TLR8, TM9SF1, TM9SF3, TMCC3, TMEM114, TMEM120A, TMEM121B, TMEM127, TMEM144, TMEM154, TMEM156, TMEM165, TMEM167A, TMEM177, TMEM185B, TMEM252, TMEM260, TMEM273, TMEM59, TMEM71, TMEM88, TMLHE, TMUB2, TMX4, TNFAIP2, TNFRSF10B, TNFRSF1A, TNFRSF1B, TNFRSF25, TNFRSF8, TNFSF14, TNRC18, TOMM7, TOPORS, TOR1A, TOR1AIP2, TOR4A, TOX, TOX2, TP53I11, TP53INP2, TPD52L2, TPM2, TREM1, TREML2, TRIAP1, TRIB1, TRIM25, TRIM27, TRIM33, TRIM39, TRIM44, TRIM8, TRIM9, TRPM6, TRPT1, TSC22D3, TSEN34, TSHZ3, TSPAN2, TSPAN31, TSPO, TSPYL2, TTC32, TUBA1A, TUFT1, TXN, TXNRD1, TYROBP, UBAP1, UBASH3A, UBE2D3, UBE2E2, UBE2W, UBE3A, UBIAD1, UBN1, UBR2, UBTD1, UBXN2B, UNC45A, UPP1, UQCC1, UQCRH, USB1, USP10, USP32, USP47, VAMP3, VAPA, VASP, VAV1, VAV3, VCPIP1, VCPKMT, VDR, VMP1, VNN1, VNN2, VRK2, VSIR, WAS, WDFY3, WDR4, WDR5, WDR54, WDR77, WDR81, WHAMM, WIPI1, WLS, WWC3, XAB2, XKR8, XPO6, XRN1, XYLT2, YBEY, YIPF1, YPEL5, YTHDF1, ZBTB24, ZBTB34, ZBTB5, ZC3H12A, ZC3HC1, ZDHHC18, ZFP36, ZFP90, ZMYND15, ZNF106, ZNF175, ZNF200, ZNF256, ZNF26, ZNF260, ZNF285, ZNF333, ZNF362, ZNF397, ZNF438, ZNF467, ZNF480, ZNF514, ZNF516, ZNF544, ZNF69, ZNF746, ZNF777, ZNF81, ZNF814, ZNF827, ZNF831, ZNF91, ZYX
Column: 41598_2021_1840_MOESM8_ESM.xlsx-Blue_Module-Unnamed_1
Caption: connectivity for genes with the largest changes in connectivity mimicked the MDC patterns (Fig. **5**)  Supplementary Table 5

Paper: PMC8609030
